Source: Rummagene, which extracts columns of genes from supplementary tables. Genes are given as human symbols even where the study used another organism, and not in the table's order.

Genes (5): CCDC32, C14orf93, ILF3, SLFN11, HSPB8
Column: v1.xml-Table_5-Gene

Genes (5): AGPAT5, MFAP2, RPL3, ANO10, RFXAP
Column: v1.xml-Table_5-Gene_1

Paper: PMC8026010
